Paper: PMC8684162
Source: Rummagene, which extracts columns of genes from supplementary tables. Genes are given as human symbols even where the study used another organism, and not in the table's order.

Column: 12935_2021_2381_MOESM4_ESM.xlsx-Sheet1-ID
Caption: expression of different chemokines in ccRCC, and the results are given in Additional file **4**  Additional file 4. The expression of chemokines in ccRCC tissues in the TCGA database
Genes (40): CCL18, CCL23, XCL2, CCL15, CCL27, CXCL1, CXCL10, CXCL13, CCL5, CCL17, CCL11, CX3CL1, CXCL8, CCL21, CCL1, CCL26, CXCL12, CXCL3, CCL4, CXCL16, CCL3, CCL19, CCL16, CCL22, CCL13, CCL2, CXCL2, CCL14, CCL7, CXCL11, CXCL9, CCL28, CXCL5, CCL20, CCL24, CCL25, CCL8, CXCL6, CXCL17, CXCL14
